Paper: PMC12451107
Gene lists read by software from the paper's tables and supplementary files (Rummagene). Names were converted to human gene symbols, whatever the organism studied; row order is not kept.

Column: bbaf491.nxml-Table_8-Gene
Genes (5): ABL1, EGFR, MAP3K1, MTOR, TP53
